Source: Rummagene, which extracts columns of genes from supplementary tables. Genes are given as human symbols even where the study used another organism, and not in the table's order.

Genes (18): B3GAT1, CCR4, CCR6, CD14, CD163, CD38, CD4, CD69, CD86, CD9, CTLA4, CXCR3, HLA-G, ITGA1, KLRC1, NCAM1, SELL, THBD
Column: 4771787.f5.docx-0-T_PANEL

Paper: PMC12119168
